Paper: PMC11802539
Source: Rummagene, which extracts columns of genes from supplementary tables. Genes are given as human symbols even where the study used another organism, and not in the table's order.

Column: Table6.xlsx-Sheet1-Unnamed_1; Table7.xlsx-Sheet1-Unnamed_1
Genes (10): IKBKB, CEP68, CFAP92, ATL1, PARP9, METTL21C, CD80, MRPL40, TASOR2, HSPD1
